Paper: PMC10782529
Gene lists read by software from the paper's tables and supplementary files (Rummagene). Names were converted to human gene symbols, whatever the organism studied; row order is not kept.

Column: 40001_2023_1624_MOESM3_ESM.txt--gene
Caption: 11**3**  Additional file 3: Table S3. The mRNAs related to prognosis in sarcomas
Genes (794): SLC26A6, UPF3B, DR1, ADGRE5, ORC1, FBXW8, ZFYVE9, RNASEH2B, CNGA4, LIMS2, SECTM1, SIX4, CPA3, DHRS12, ISCU, TOP2B, RPL36A, ZNF469, TONSL, UHRF1, OTOS, BEND3, C18orf54, SLC51A, ITGA10, AK7, C6orf52, DPF3, PARS2, CSNK2A1, ASAP1, PRXL2C, AP1S1, TADA2B, DOCK2, HDGFL3, F8A1, UTP18, PTPN20, H4C4, SRPK1, ECI2, APOBEC3D, BCAR3, PPP2R5B, RLIM, UCP2, MORC4, TBC1D31, ASPH, P3H1, GNB1, SMARCA1, BAP1, DOK2, C1S, RUMY4, BCL7A, FAM171A1, FBN2, RRAS, GABRA3, MAN2B1, WNT7B, ASCC3, BLM, COL15A1, TIPE2, TMEM41A, BTF3L4, LHX9, ZCCHC17, NPHP4, KDM1A, NDUFB3, S1PR4, SOX6, CBFA2T2, REPIN1, SLC5A6, DUSP3, RARS2, PLCG1, GINS3, TPSB2, HPS1, SRSF4, SNRNP48, EIF4G3, CREBL2, FOXO3B, ZNF688, IFIT2, ARHGAP30, MAS1L, ADNP, OXTR, YJU2, CLU, MYC, POP1, ZFYVE28, TAF1A, UBIAD1, TRIM71, PLXNA3, TKT, SEC13, BNIP3, CAD, SET, USP24, ICAM2, CDC25A, RCC2, KLRG1, FGD1, SLC25A53, SOX12, PTP4A2, ENO1, RPS10, IPO5, CAMK2D, TSPAN15, PPIL1, MOSPD1, MED8, ZNF473, SCFD2, GAREM1, AURKB, GPR108, CYTH4, RASA2, PTK2, JARID2, SLC16A1, MTFMT, VWA5A, PRKDC, PRPS1, MIB1, GORAB, TMDD1, OTUD6B, CXCR3, PANK1, MS4A2, B3GALT4, MAP4K1, RBM47, AP2A1, PRIM2, TMBIM1, DNAJC16, HLA-DMA, KIAA0319L, ISL2, GPX7, HMGCS1, CCDC18, ERCC6L, MSH2, ASXL1, ZNHIT6, SLC9A5, TRMT6, BTBD3, BEX3, CTHRC1, OSBPL5, CEP83, VARS1, TMC8, PPP1R36, CUL7, CCNY, VSIR, TATDN3, APCDD1L, POLD1, ZNF730, SQOR, NELFE, LGALS9, ARPC1B, YEATS2, MYO1G, HDC, RASAL3, ZBTB46, MOB2, SCRIB, SERPING1, STMN1, CPD, ZFP69B, GINS1, DGKA, MANF, MARCKSL1, SIPA1, RFC5, RNPEPL1, MLF1, RGS20, RAB2A, TTC3, IL18RAP, ACER3, SIGLEC6, DVL2, ZFAND3, PPAT, XPO5, RAD54L, NPTX2, CPA4, CCR2, SRD5A1, GPR132, TUBA1C, SRSF11, TLE5, CLTB, PFN2, TMEM63B, FAM161A, CTSH, NR1D1, SF3A3, TCF23, WRNIP1, ROBO1, HPS6, SHQ1, PLEKHG4, MPHOSPH9, UPF3A, IL32, DFFA, GNL3, PSAT1, SEMA4F, SYNPO, PAFAH1B1, MTFR1, APOBEC3G, CDKAL1, SVOPL, TTC16, PLA2R1, CBFB, ALDH1A1, PYCR1, PTOV1, ATXN10, JRK, CHAF1B, POLR3A, FAM9A, DENND1C, PODXL2, HNRNPC, NONO, SENP3, LMNB2, SIRT5, QARS1, BPHL, TRIM47, B3GNT8, C1orf174, CDC42, TEC, PUM1, CERK, BDKRB1, RBPMS, RPL15, SEC61A1, ARFGEF1, MGST2, MCM4, ALDH3B1, CLDN23, TRIM11, MIF4GD, ZNF71, LYL1, SRSF10, PMPCA, ZNF749, DARS2, PHF20L1, HLA-E, ARMCX6, UBE2E1, RUMY2, TIMELESS, WDR38, TMEM14C, BCL3, SIKE1, MTF2, PSMG1, SARS1, FCN1, TRIQK, SEC31A, MRPL37, PRKCI, EIF2S2, SF3B3, TACR1, SUCO, SP110, RAD51AP1, CCNH, PPIH, PPP1R8, LIPG, DGLUCY, SRSF12, NCF4, DUSP7, CHSY1, TFDP1, RAD18, LRFN5, FBXO42, ITPRIPL1, TRDMT1, PRELID3B, GEMIN4, GREM2, CBS, FAM240B, PABPC4, HLA-F, NCAPH, DLX1, CRK, TMEM263, PC, GPR180, RASSF5, EXOSC10, THAP2, CTSS, NDC1, POLD2, TBC1D5, PPARD, DNMT3B, TMEM97, RBM39, UBE4B, NECTIN3, CEP89, RNF138, PAQR7, ZNF587, HMGCR, PYCARD, CHM, RGPD8, TEX26, POFUT2, DOCK7, NLRP11, LRRC8D, SLC7A7, TUBB, CCDC69, MFNG, ZMYM4, KCNK7, PI4K2B, CIRSR, GPBP1L1, FGR, APOL2, YTHDF2, ZNF322, ANAPC5, GNAI3, MRPL3, NCOA4, NSMCE2, AP2B1, RENBP, FNBP1L, CCDC138, PAK1IP1, ZNF697, CCL17, ZNF254, VAV1, FBXW5, FIRRM, CARTPT, C1R, CDCA4, CRIP1, ABCF1, RRP9, LYPLA1, TCEA1, EBNA1BP2, YARS1, KHDRBS1, NRN1, MAGED1, STXBP2, FOXJ3, SESN2, SASH3, PXMP2, PIGF, DCLRE1B, ODC1, SLC35D4, C1QTNF2, NINJ1, C6orf163, PTK2B, DLX2, POLR1G, IQCB1, IL18, JRKL, SEPTIN11, NBEAL2, AZIN1, MRTO4, ANKRD35, SNTB1, PDE8A, HNMT, TMEM39B, RRP1, PLAAT4, IMMP1L, LIG1, MYSM1, LAPTM4B, SMIM17, HACD4, LIPT1, TAPBPL, MKRN3, PNPLA3, TIGD2, CTH, GLMN, HDHD5, BDKRB2, PRRC2A, PTER, GRAP2, SLC2A1, ARHGEF35, SH2D2A, TRMT13, NEK6, PLEKHO2, PLPP1, KIR3DL2, TRAPPC12, TRIM50, TUT4, FCER1A, BOP1, TMEM176A, PCBP4, E2F3, G3BP1, CDK5R1, ZSCAN9, KIAA1586, FGD3, ZNF385A, PREP, CIP2A, PAICS, OSBPL9, ARF4, NFU1, FOXE1, NUDCD1, RELL1, PIGBOS1, CTSG, CEP128, GPN1, ARSJ, APPL1, NEURL4, PIERCE2, TRADD, HNRNPH1, TINAGL1, HMGN1, TRIM21, PGK1, TCEAL9, MAP4K5, PCBD2, SUPT3H, B2M, TREML2, MEAF6, THOC2, ONECUT2, ERCC2, LY75, TNFSF15, ZBED4, CMA1, FANCD2, BCL2L11, ZZZ3, ANKLE1, ZNF496, MRNIP, CPQ, SYNCRIP, NKAP, AJUBA, NRAS, DRAXIN, TESPA1, NLE1, SEPTIN1, MEX3A, RPL7L1, BRWD3, TTLL12, HMGN2, COMMD2, LRRC47, GNPNAT1, DHX37, DMRTA2, PHF6, KRCC1, ZNF579, MAD2L1, CMSS1, RFT1, AARS2, NAA25, DPH2, GCN1, CALM1, TMEM14B, ADA2, AGO2, NXT2, PNN, UBE2G1, GJA5, ENTPD1, HNRNPR, PTPN6, B4GALT2, PIK3C2B, TOMM34, ZBTB12, AOC3, PEDS1, PTAFR, STK35, FAM91A1, LCP1, PARVA, WDR3, ARV1, NFYA, NT5DC2, SLC25A28, TAF4, P3H4, SETD5, KIF15, NOP14, PLXNA1, AFTPH, ELP5, RLF, DPY19L4, PGRMC1, XYLB, RAB24, ZBTB7A, DNASE1L1, SLC29A3, ILF3, GMFB, PPP4R2, ZGRF1, ZNF280C, C1orf52, RIPK3, HLA-B, IMPDH2, POLE, MMS22L, CEP72, ELSPBP1, LZIC, BCL7B, PABPC3, BCL10, MAST2, ARL4D, LGALS2, KDM1B, QSOX2, ZBTB9, SMARCC1, TRIM27, POU4F1, CRYL1, PUS7, CTDSP1, ENY2, NASP, TNIK, NCOA6, ANKRD28, ZFP82, MYH11, DHX34, VASP, CD1C, MACO1, RPAP2, PRSS35, PVR, SCAP, GMDS, CIROZ, ACKR1, CTSO, COPZ2, CLEC10A, PCNX4, OR4C45, MSH6, CD59, ITGB3BP, SOX11, KLF8, SOD3, RNASEL, DLK2, SEH1L, TIMM22, HPGD, CDK9, RIOK1, ZNF724, CTBP1, COPB2, G2E3, ZBTB33, CEP135, RAB5A, MDC1, CSPP1, GALNT12, H3C11, MYO1F, ENTPD6, GLO1, IFITM3, DHX33, LOX, LRRC40, SQLE, TOLLIP, BMP5, MSH5, TAF11, NUP153, SZRD1, NRDC, LRP8, HNRNPH3, DCAF13, PRP4K, SMIM13, DNAJC6, RTP4, STOM, PSMB5, EMP2, PABPC1, DHX58, NFKBIA, DMRT1, ACLY, RGS13, FUBP1, BLMH, AZI2, MTOR, HLTF, TMEM65, AMMECR1, HMGB3, ZBTB35, DPEP2, GMEB1, UBE2L6, FBL, YWHAQ, NUDT18, EEF1E1, UPK3A, RASGRP2, LRRC1, NFKB2, ARL8A, NCF1, ARHGAP45, HNRNPK, DDHD2, ARID1A, CPSF1, NSMAF, BTN3A3, TPSAB1, GLIS1, ZNF550, MARCHF4, FARP1, HYOU1, GINS4, ZNF326, ERI3, RMND5B, ZNF146, CHEK1, USP33, CEP131, SSRP1, ITCH, BMX, TXNDC15, TFAM, ARRB1, BAG6, NMI, APAF1, RBM12, TRIB3, PEX11G, KLRD1, RNF130, SPNS2, MANSC1, PTPN23, SCO2, ELOVL5, SGO1, WDHD1, UBXN6, U2AF2, GNPTG, ANKRD13C, ZDHHC8, TIMM8A, SLC15A3, GPT2, ATP6V0E1, B3GNT5, CCDC77, TLR3, MRPL35, ETV4, KCNJ5, EIF3H, MGAT1, ACCS, UNG, KLF2, METTL9, BTBD9, SNRNP40, ACTL6A

Column: 40001_2023_1624_MOESM2_ESM.txt--BTLA
Caption: of immune checkpoint blockers (ICB) in different risk groups, we evaluated the expression of 3**2**  Additional file 2: Table S2. The genes related to immune checkpoint blockers
Genes (27): HAVCR2, CCR7, PDCD1, NCAM1, LAG3, CTLA4, SIGLEC15, LILRB4, CD14, CD276, TNFSF14, TNFRSF18, TNFRSF9, VTCN1, TNFRSF4, SIGLEC7, CD4, CD274, CD8A, CD70, LILRB2, TIGIT, PTPRC, IDO1, CD28, CD47, VSIR

Column: 40001_2023_1624_MOESM1_ESM.txt--A
Caption: information were excluded. ADME-related genes were obtained from the PharmaADME Consortium (http://www.pharmaadme.org) (Additional file **1**)  Additional file 1: Table S1. The genes related to ADME
Genes (236): CYP4F2, PPARA, SULT1A2, SULT2A1, ALDH8A1, EPHX2, CYP2J2, AOX1, SLCO5A1, GPX7, UGT1A6, SLC13A1, ADH1C, CYP2D6, ALDH5A1, GPX4, CYP4A11, UGT1A10, CYP3A43, MPO, SLC28A1, GSTM5, CYP2S1, SLC22A14, GSTZ1, ADH6, SLC28A3, GSTM2, DHRS9, CHST4, SLC16A1, CDA, GPX1, GSTA5, GSTK1, CHST13, TAP2, FMO5, CHST7, GSTT1, CFTR, SLC19A1, SLCO2A1, GPX6, CYP3A5, ARNT, GSTA4, CYP4F11, CYP26A1, SLC27A1, MGST1, CYP20A1, SLCO4C1, SLC10A1, SLC13A2, GPX5, FMO1, CYP26C1, UGT1A4, SLC22A17, CHST3, SERPINA7, SLC2A4, SULT1A3, CES1, SLC5A6, CAT, GSTO2, CYP2E1, DHRS12, ADH1A, SLC22A10, CYP2R1, CYP51A1, GSTP1, SLC29A2, NOS1, CYP2A13, GSTM4, DHRS4, DHRS13, SLC22A13, CYP19A1, SLC22A11, SLC7A8, NOS2, CYP39A1, SLC22A1, PON3, GSS, IAPP, SLC6A6, TPMT, TAP1, DHRS1, SULF1, CHST8, SLC22A8, UGT2A1, GSTM3, FMO2, GSTM1, CYP46A1, SLC7A5, PTGIS, SLCO1A2, SLC15A1, SLC67A1, CYP24A1, CYP11A1, SLC10A2, DPEP1, DPYD, SLC22A16, ATP7A, ADH7, UGT8, DHRS3, DHRS7, SLC22A2, DHRS2, HNMT, SLC15A2, GSTT2, SOD3, PPARD, GPX2, SOD1, CYP4F3, GSR, DHRS7C, CYP2C19, ADH4, GSTA3, CYP2A6, SLC29A1, GSTO1, CYP7A1, SLC2A5, CYP17A1, CYP3A7, UGT1A5, CES2, PNMT, CHST10, HNF4A, CYP4Z1, ALDH9A1, XDH, MGST3, CHST5, CYP2C18, ALDH1A1, MAT1A, CHST12, DHRSX, SLCO3A1, GSTA1, PON1, CYP2A7, CYP21A2, HAGH, NAT2, NR1I2, POR, RXRA, SULT4A1, CYP2C8, DDO, FMO4, SLC28A2, ADHFE1, ADH5, NNMT, CYP1A1, SULT1C2, CYP1A2, ALDH2, PON2, UGT1A7, CYP3A4, SULT1A1, SLC22A4, CYP27A1, PPARG, KCNJ11, SLCO4A1, CYP2C9, CYP4F12, ALDH3A1, UGT1A3, UGT1A1, SLC22A15, CYP2F1, FMO3, SLC22A12, MGST2, CHST1, CHST6, GPX3, SLC7A7, SLC22A5, ALDH1A3, ARSA, SLC22A7, EPHX1, UGT1A8, ALDH1A2, CHST9, NAT1, PLGLB1, SOD2, ALDH7A1, SULT1E1, GSTCD, CHST2, CYP4F8, SLC22A6, PDE3A, UGT1A9, GSTA2, CHST11, NOS3, ALDH6A1, SLC13A3, SLCO6A1, SLCO1C1, SLC22A3, ALDH4A1, ALDH3A2, AHR, NR1I3, SLC22A9, METAP1, CYP2D7, DHRS4L2
